Gene lists read by software from the paper's tables and supplementary files (Rummagene). Names were converted to human gene symbols, whatever the organism studied; row order is not kept.

Genes (29): ATM, ATR, BLM, CDKN2D, CNOT3, COP1, CSNK1G2, CUL4B, DDIT4, EP300, FIGNL1, HIC1, ISY1, LIG3, LRRFIP2, MDM4, NDRG1, OGG1, PRKDC, PTEN, RFC2, SESN1, SOX4, TAF9, TP63, TRIAP1, UBE2L6, UBE2V2, XRCC5
Column: mmc3.xlsx-Table_S4_DNA_damage_gene_sets-Unnamed_48
Caption: Supplementary data 3

Genes (30): AFP, CARM1, CDK2, CHEK2, DCLRE1A, EYA3, GSK3B, GTF2A2, KAT5, MAD2L2, MEX3B, NKX3-1, OTUB1, PAGR1, PCNA, POLR2G, PRPF19, RAD51B, RAD9B, RALGDS, RECQL4, SHISA5, TCEA1, TP53, UBA52, UBE2V2, USP28, YY1, ZNF385A, ZNF385B
Column: mmc3.xlsx-Table_S4_DNA_damage_gene_sets-Unnamed_49
Caption: Supplementary data 3

Genes (30): APEX1, CD74, CHEK1, CREBBP, CSE1L, EDA2R, GEN1, HMGN1, IFI16, MTA2, NLRX1, PAXIP1, PCNA, POLI, POLL, PPP2R5C, PSMF1, REV1, RHNO1, RNF8, RPA2, RPS27A, SERPINB5, SLF1, SMC1A, THOC5, TP53BP2, UBA52, VPS37D, XPA
Column: mmc3.xlsx-Table_S4_DNA_damage_gene_sets-Unnamed_50
Caption: Supplementary data 3

Genes (31): AEN, ATM, CHD8, CNOT1, DGKA, GGN, IER3, IRF5, LIG3, MYO6, NEIL1, NME1, PCDH8, PCLAF, POLB, POLD2, PPP2R5C, PSMD6, RAD51AP1, RASSF1, RFC4, RIF1, RNF34, SESN1, SSRP1, TAF9, TP53, TRIM28, WRN, XPC, XRCC5
Column: mmc3.xlsx-Table_S4_DNA_damage_gene_sets-Unnamed_51
Caption: Supplementary data 3

Genes (30): AQR, BCL2L1, BCL2L12, BRCC3, CCNH, CDC25A, CDK1, CDK4, CHD1L, CREBBP, CYFIP2, DDB2, DDIT4, FOXO3, H4C9, INO80, KASH5, MAPK14, MGMT, MUC1, PHLDA3, PLK3, POLD1, POLK, PRDM1, RAD54L, REV3L, RNMT, SNAI1, UBE2W
Column: mmc3.xlsx-Table_S4_DNA_damage_gene_sets-Unnamed_52
Caption: Supplementary data 3

Genes (28): ANKRD1, APBB1, BID, BRCA1, BRCA2, CDK7, CNOT10, DGKZ, ERCC2, FIGN, FNIP2, H4C11, H4C14, HLTF, HMGA2, KLF4, MAPK9, NBN, NFYA, PALB2, PIN1, POLD2, PRKAB1, SERPINE1, SLF2, USP45, XPC, ZNF830
Column: mmc3.xlsx-Table_S4_DNA_damage_gene_sets-Unnamed_53
Caption: Supplementary data 3

Genes (27): CCNG1, COPS2, FBH1, IP6K2, MCM9, MPG, NUDT16, PIK3R1, POLD1, POLE, POLE4, POLQ, PPP2R5C, PRIMPOL, PRKAB2, PTTG1IP, RFC3, RPL23, SMARCB1, TEX15, TFDP2, TP53, TP53BP2, UBA1, UBA52, USP47, ZNF346
Column: mmc3.xlsx-Table_S4_DNA_damage_gene_sets-Unnamed_54
Caption: Supplementary data 3

Genes (26): ADA, BRCA1, CCND1, CCNE1, CCNE2, CNOT1, ERCC4, EXD2, KDM2A, MDM2, MRE11, MYC, POLE2, POLR2F, PRKAA1, PTGER4, RFC1, RTEL1, SFN, SMARCA4, SMC1A, TP53, UBE2L6, UBR5, USP7, VPS37B
Column: mmc3.xlsx-Table_S4_DNA_damage_gene_sets-Unnamed_55
Caption: Supplementary data 3

Genes (26): BAD, CCNE2, CD82, CDC7, DCLRE1C, FANCB, FAS, FOXM1, ING2, MDM2, MEAF6, NT5C3A, PCNA, PMAIP1, POLA1, POLH, POLR2A, RAPGEF2, RCHY1, SFN, SLX1B, TNFSF9, UVSSA, WAC, YAP1, ZNF385B
Column: mmc3.xlsx-Table_S4_DNA_damage_gene_sets-Unnamed_56
Caption: Supplementary data 3

Genes (25): ARID3A, CDK6, DEK, ERCC5, GTF2H4, H2AX, H3-4, HMOX1, KLK8, MET, MMS22L, MSH4, PLA2R1, POLR2A, PSMF1, RBM12B, RFC1, RFC4, RPA1, SLX1A, SLX1B, SNAPC4, UBC, UBE2D1, ZNF385A
Column: mmc3.xlsx-Table_S4_DNA_damage_gene_sets-Unnamed_57
Caption: Supplementary data 3

Genes (26): AAAS, CSNK1G3, CYCS, DNA2, FAN1, GEN1, HMGB1, HMGB2, HTT, IKBKE, MRE11, PMAIP1, PMS2, POLR2B, POLR2L, PRKAB1, PSMD6, PTEN, RGCC, SEL1L, SPIDR, SUPT16H, TIGAR, TP63, UBA52, UBB
Column: mmc3.xlsx-Table_S4_DNA_damage_gene_sets-Unnamed_58
Caption: Supplementary data 3

Genes (25): AXIN2, BARD1, BRCC3, CARM1, CCNO, CLU, CNOT3, COPS7B, E2F7, EHMT1, ESCO2, HEXIM1, NEIL2, NPAS2, POLQ, POLR1H, POLR2C, POLR2J, PPM1J, SEMG2, STEAP3, STOM, TP53, XRCC1, YY1
Column: mmc3.xlsx-Table_S4_DNA_damage_gene_sets-Unnamed_59
Caption: Supplementary data 3

Genes (24): CCNB2, CHEK2, HIPK2, HMGB1, MAPK8, MDM4, MUC1, OGG1, PLK2, POLB, POLL, POLR2C, POLR2D, PPP4R2, RAD51, RFC2, RFC4, RPA3, SERTAD1, SOCS1, STEAP3, TOPORS, UIMC1, XRCC1
Column: mmc3.xlsx-Table_S4_DNA_damage_gene_sets-Unnamed_60
Caption: Supplementary data 3

Genes (23): BABAM2, CCAR2, CDK2, COPS5, COPS6, ITPA, MLH1, NPAS2, PLK2, POLR2E, PRPF19, RAD9A, REV1, SETX, SMAD5, SWI5, TAF3, TFAP4, TFDP1, TFDP2, TONSL, XRCC1, ZNF346
Column: mmc3.xlsx-Table_S4_DNA_damage_gene_sets-Unnamed_61
Caption: Supplementary data 3

Genes (23): BABAM2, BRD7, CASP1, CAV1, CCND1, CCND2, CNOT9, CRIP1, DDX5, EXO1, FOXM1, HUS1B, LIG3, NTHL1, POLR2D, POLR2F, POLR2K, POM121, RAD1, SPRTN, TM7SF3, TRIAP1, UBE2V1
Column: mmc3.xlsx-Table_S4_DNA_damage_gene_sets-Unnamed_62
Caption: Supplementary data 3

Genes (23): BRF2, BRPF1, CASP9, CRY2, FIGNL2, GREM1, GTF2H3, HTRA2, MSX1, PARP1, PLA2R1, POLD4, POLK, POLR2B, POLR2G, RCHY1, RFWD3, SETMAR, SHISA5, SLX4, TAP1, TNFRSF17, XRCC2
Column: mmc3.xlsx-Table_S4_DNA_damage_gene_sets-Unnamed_63
Caption: Supplementary data 3

Genes (22): ASF1A, BCL2L1, BRCA2, CBX8, CCNB1, CHD5, CNOT11, MDM2, PCNA, POLD1, POLQ, POLR2H, POU4F1, RAD23B, RBBP8, RFC5, SIRT1, TCEA1, TOPORS, UIMC1, UNG, VCP
Column: mmc3.xlsx-Table_S4_DNA_damage_gene_sets-Unnamed_64
Caption: Supplementary data 3

Genes (22): ARID3A, CCNB1, CCNG1, CSNK2A2, E2F1, EDA2R, GINS4, H4C6, NSD2, OGG1, POLH, POLR2I, RBX1, RECQL5, RPA3, RPS27L, RPS3, SAC3D1, SFR1, SP100, TAF1, XRCC2
Column: mmc3.xlsx-Table_S4_DNA_damage_gene_sets-Unnamed_65
Caption: Supplementary data 3

Genes (20): ATP23, BRCA1, CCNE1, CDC45, CLP1, CRY1, CUL4A, CX3CL1, DDB1, EPHA2, GIGYF2, HDAC1, MORF4L1, PCLAF, POLN, POLR2J, RB1, RPA1, TFDP1, ZNF385D
Column: mmc3.xlsx-Table_S4_DNA_damage_gene_sets-Unnamed_66
Caption: Supplementary data 3

Genes (21): CASP2, CCNB3, CDK2, CDKN1B, CHEK2, DCLRE1A, EGFR, FAS, NABP1, NME4, PNKP, POLN, POLR2K, PPP1R15A, RPS3, SUMO2, TAF5, XAB2, XRCC3, XRCC6, ZNF385C
Column: mmc3.xlsx-Table_S4_DNA_damage_gene_sets-Unnamed_67
Caption: Supplementary data 3

Genes (20): AP5Z1, ARID3A, CNOT9, COPS8, DNA2, EP300, HELB, HIPK2, POLH, POLR2E, POLR2L, PRIM1, RIF1, SIRT1, SPIDR, THBS1, TP63, TP73, USP28, XRCC3
Column: mmc3.xlsx-Table_S4_DNA_damage_gene_sets-Unnamed_68
Caption: Supplementary data 3

Genes (20): AKT1, ATR, BRCA1, CCNG2, ERCC6, ERCC6L2, HGF, ING4, INO80, MSX1, POLD4, RAB40C, RAD51D, SMC5, TAF1, TP63, TRIP12, UBB, VPS28, XPA
Column: mmc3.xlsx-Table_S4_DNA_damage_gene_sets-Unnamed_69
Caption: Supplementary data 3

Genes (19): CCND3, CDK7, CHEK1, CNOT7, DDX5, ERCC5, FANCL, GTF2H5, H4C3, MARF1, MEIOB, MOAP1, PLAGL1, PLK2, PML, POLE2, SWSAP1, TFIP11, TSG101
Column: mmc3.xlsx-Table_S4_DNA_damage_gene_sets-Unnamed_70
Caption: Supplementary data 3

Genes (18): APEX1, BAG6, CDH13, CNOT6, DDX5, E2F7, GTF2H2, H4C13, HIPK4, MIF, RAD52, RFC3, SMC6, SPDYA, TDP1, TMEM161A, UBA52, USP11
Column: mmc3.xlsx-Table_S4_DNA_damage_gene_sets-Unnamed_71
Caption: Supplementary data 3

Genes (18): BATF, BDKRB2, BTG2, CNOT11, CUL4B, DCLRE1A, DDIT3, FBH1, MSH6, NKX3-1, NPLOC4, POLR2H, PRKDC, RAD21L1, RAD9A, RNF138, TAF1C, WRN
Column: mmc3.xlsx-Table_S4_DNA_damage_gene_sets-Unnamed_72
Caption: Supplementary data 3

Genes (17): ATR, BTG2, CNOT2, ERCC8, EYA1, GPS1, MRE11, NBN, RAD50, RNF169, RPA1, SUMO1, TARBP2, TFDP1, TGFB1, TP53I3, XAB2
Column: mmc3.xlsx-Table_S4_DNA_damage_gene_sets-Unnamed_73
Caption: Supplementary data 3

Genes (17): AEN, BCLAF1, CDKN1B, FANCM, FUCA1, HIC1, MAPK14, NBN, NSMCE2, POLD3, POLH, PPIE, PPP4C, PRIMPOL, PSMD14, RFFL, SUMO1
Column: mmc3.xlsx-Table_S4_DNA_damage_gene_sets-Unnamed_74
Caption: Supplementary data 3

Genes (15): BRCA2, CDK9, CETN2, CNOT6, ERCC4, GADD45A, H2AC25, KDM4D, MYC, PCNA, POLD4, RAD9B, SETMAR, TOPBP1, UFD1
Column: mmc3.xlsx-Table_S4_DNA_damage_gene_sets-Unnamed_75
Caption: Supplementary data 3

Genes (14): CRADD, H4C6, HUS1, MOAP1, NEIL1, NUDT16, PLK3, POLD1, PPP1R13B, RAD23B, SETMAR, TGFA, TP63, ZFYVE26
Column: mmc3.xlsx-Table_S4_DNA_damage_gene_sets-Unnamed_76
Caption: Supplementary data 3

Genes (12): APC, BLM, CANT1, CEP63, CPAP, H4C2, HSPA4L, L3MBTL1, RAD51, SMYD2, USP45, WDR33
Column: mmc3.xlsx-Table_S4_DNA_damage_gene_sets-Unnamed_77
Caption: Supplementary data 3

Genes (13): APTX, DGCR8, EP300, EPHX1, MGMT, PDE4B, PHLDA3, PRKAG3, RAD51D, RAD52, RECQL, SLF1, USP1
Column: mmc3.xlsx-Table_S4_DNA_damage_gene_sets-Unnamed_78
Caption: Supplementary data 3

Genes (13): ABHD4, BRCC3, CCNB1, DGCR8, GML, H4C1, NFYC, REV3L, SFPQ, SMARCAD1, SMARCB1, TPX2, UBA52
Column: mmc3.xlsx-Table_S4_DNA_damage_gene_sets-Unnamed_79
Caption: Supplementary data 3

Genes (13): BRD7, CHEK2, EYA1, GTF2H2C, H2AJ, RAD51, RBL2, RFC2, SERPINE1, TAF9, TAOK3, TRIM28, UBE2N
Column: mmc3.xlsx-Table_S4_DNA_damage_gene_sets-Unnamed_80
Caption: Supplementary data 3

Genes (13): ABRAXAS1, E2F1, GTF2H2C_2, MUC1, PIDD1, POLD3, PRMT1, RFC3, RNASEH2A, SKIL, SURF1, TRAF4, WDR48
Column: mmc3.xlsx-Table_S4_DNA_damage_gene_sets-Unnamed_81
Caption: Supplementary data 3

Genes (12): BTG2, CASP9, COPS3, CTSF, EHMT1, MAGEA2B, PAXX, PNP, RFC4, RPA2, TP53, UVRAG
Column: mmc3.xlsx-Table_S4_DNA_damage_gene_sets-Unnamed_82
Caption: Supplementary data 3

Genes (12): ADA, BABAM1, CNOT10, IER5, ISG15, NONO, PRMT1, RAD50, RFC5, SFRP2, SH2D1A, XRCC1
Column: mmc3.xlsx-Table_S4_DNA_damage_gene_sets-Unnamed_83
Caption: Supplementary data 3

Genes (12): BAX, CCAR2, CETN2, FOXM1, NDRG1, NME3, RGCC, RPA1, SWSAP1, TAX1BP3, UBC, ZNF385A
Column: mmc3.xlsx-Table_S4_DNA_damage_gene_sets-Unnamed_84
Caption: Supplementary data 3

Genes (12): BARD1, BCL2A1, CIB1, GTF3C5, KAT5, OGG1, RGCC, RNF169, RPA2, TSC22D1, UBC, WRN
Column: mmc3.xlsx-Table_S4_DNA_damage_gene_sets-Unnamed_85
Caption: Supplementary data 3

Genes (11): ACTR8, CUL4A, FEN1, MTA1, NT5C, RGS16, RPA3, SETMAR, SFN, SNW1, TRIAP1
Column: mmc3.xlsx-Table_S4_DNA_damage_gene_sets-Unnamed_86
Caption: Supplementary data 3

Genes (12): AK1, BCL3, CARM1, ELL3, ERCC5, EYA4, HRAS, LIG4, NEK6, RB1, RPS27A, SPRED2
Column: mmc3.xlsx-Table_S4_DNA_damage_gene_sets-Unnamed_87
Caption: Supplementary data 3

Genes (10): FAN1, FANCF, GTF2H1, MDM4, OGG1, PAXX, PGAP2, TAF10, TICRR, VDR
Column: mmc3.xlsx-Table_S4_DNA_damage_gene_sets-Unnamed_88
Caption: Supplementary data 3

Genes (11): AP5S1, FIGNL2, FOXM1, HCLS1, MGME1, PDK2, RGCC, RPS27A, TP63, WRNIP1, ZFP36L1
Column: mmc3.xlsx-Table_S4_DNA_damage_gene_sets-Unnamed_89
Caption: Supplementary data 3

Genes (11): ANKRD2, APRT, FBH1, KAT2A, MACROD2, NSMCE1, PARP9, PAXIP1, POLE, SDC1, TFAP4
Column: mmc3.xlsx-Table_S4_DNA_damage_gene_sets-Unnamed_90
Caption: Supplementary data 3

Genes (11): AEN, AIFM2, CDK1, ERCC4, ERCC8, PSMD10, RAD23A, TMEM161A, TRIP13, WRAP73, WWOX
Column: mmc3.xlsx-Table_S4_DNA_damage_gene_sets-Unnamed_91
Caption: Supplementary data 3

Genes (11): ATXN3, CDK5RAP3, IMPDH2, MPG, PARP3, PCBP4, RAD21, RAP2B, RPS27A, TRIP12, TRRAP
Column: mmc3.xlsx-Table_S4_DNA_damage_gene_sets-Unnamed_92
Caption: Supplementary data 3

Genes (11): ATM, COQ8A, HUS1, HUS1B, MDM2, PML, POLB, SMUG1, SPIDR, TNFRSF10B, UBB
Column: mmc3.xlsx-Table_S4_DNA_damage_gene_sets-Unnamed_93
Caption: Supplementary data 3

Genes (12): AP5Z1, BRCA1, EP300, GTSE1, PLXNB2, RFWD3, RPS6KA6, SDCBP, SENP2, TDP1, UBC, VCP
Column: mmc3.xlsx-Table_S4_DNA_damage_gene_sets-Unnamed_94
Caption: Supplementary data 3

Genes (12): BABAM2, BRCA2, FOXO3, HEXIM1, HTT, NEIL3, PYCARD, REC8, RECQL5, SF3A3, TAF9B, UBE2V2
Column: mmc3.xlsx-Table_S4_DNA_damage_gene_sets-Unnamed_95
Caption: Supplementary data 3

Genes (12): CNOT1, DAD1, DTX3L, EP300, GADD45A, NDRG1, POLD1, PROCR, TCEA1, TP53, UFD1, UIMC1
Column: mmc3.xlsx-Table_S4_DNA_damage_gene_sets-Unnamed_96
Caption: Supplementary data 3

Genes (12): CHEK2, ERCC3, MSH2, NPLOC4, NPM1, PPP2R5C, PRKDC, RAD1, SPHK1, TDG, UBR5, UPF3B
Column: mmc3.xlsx-Table_S4_DNA_damage_gene_sets-Unnamed_97
Caption: Supplementary data 3

Genes (11): DYRK1A, GTF2H2C, GTF2H2C_2, GUK1, MSH2, NOL8, PPP1R13B, RECQL5, TAF13, TDP2, TP53BP1
Column: mmc3.xlsx-Table_S4_DNA_damage_gene_sets-Unnamed_98
Caption: Supplementary data 3

Genes (10): CDC5L, CDKN2D, DDB2, DEF6, E2F4, EYA3, LIG4, PHF20, POLD2, TP53
Column: mmc3.xlsx-Table_S4_DNA_damage_gene_sets-Unnamed_99
Caption: Supplementary data 3

Genes (11): ADRM1, CASP10, CNOT6L, DNA2, GTF2H1, POLD3, PRKDC, RINT1, SP1, UBA52, UBE2V2
Column: mmc3.xlsx-Table_S4_DNA_damage_gene_sets-Unnamed_100
Caption: Supplementary data 3

Genes (11): BRCA1, GDF15, JAG2, NUAK1, OTUB1, RAD23B, RPA2, SEC61A1, UHRF1, USP1, ZMAT3
Column: mmc3.xlsx-Table_S4_DNA_damage_gene_sets-Unnamed_101
Caption: Supplementary data 3

Genes (11): ALKBH1, CCP110, CDKN1A, ERCC2, PIDD1, POLA2, RAD21, STK11, TPT1, UBE2N, XPA
Column: mmc3.xlsx-Table_S4_DNA_damage_gene_sets-Unnamed_102
Caption: Supplementary data 3

Genes (11): ANKRD1, AP5Z1, CNOT4, COPS6, DRAM1, FEN1, RPA4, SMARCA5, SPP1, TOPBP1, XPC
Column: mmc3.xlsx-Table_S4_DNA_damage_gene_sets-Unnamed_103
Caption: Supplementary data 3

Genes (11): APBB1, FBXO6, H4C4, LIF, MGMT, NBN, NTHL1, PMAIP1, RPL18, XRCC1, ZNF707
Column: mmc3.xlsx-Table_S4_DNA_damage_gene_sets-Unnamed_104
Caption: Supplementary data 3

Genes (11): ABRAXAS1, ATRIP, BAX, CEBPA, HINFP, LIG1, MEIOB, MSH3, NUDT9, TNFRSF10C, XRCC4
Column: mmc3.xlsx-Table_S4_DNA_damage_gene_sets-Unnamed_105
Caption: Supplementary data 3

Genes (11): CASP6, EYA1, GTF2H5, H3-4, HIPK1, HUS1, KIF13B, MUS81, PDE6G, POLK, XRCC5
Column: mmc3.xlsx-Table_S4_DNA_damage_gene_sets-Unnamed_106
Caption: Supplementary data 3

Genes (10): DCPH1, EGFR, EP300, HNRNPK, INO80D, MXD1, PALB2, TP73, TYMS, ZFYVE26
Column: mmc3.xlsx-Table_S4_DNA_damage_gene_sets-Unnamed_107
Caption: Supplementary data 3

Genes (11): AURKB, BABAM1, BCAP31, BLM, CDIP1, ERCC6, FAAP100, PLK3, SPRTN, TRAFD1, XPA
Column: mmc3.xlsx-Table_S4_DNA_damage_gene_sets-Unnamed_108
Caption: Supplementary data 3

Genes (11): ATM, ATMIN, BRIP1, CHRNA4, DDB1, HINT1, OSGIN1, PAXIP1, PCNA, RPA2, TP53INP1
Column: mmc3.xlsx-Table_S4_DNA_damage_gene_sets-Unnamed_109
Caption: Supplementary data 3

Genes (11): ANKRA2, DYRK2, MBD4, NFX1, POLD4, POU4F1, PTTG1IP, RNF111, RRM2B, UBE2N, USP1
Column: mmc3.xlsx-Table_S4_DNA_damage_gene_sets-Unnamed_110
Caption: Supplementary data 3

Genes (10): ATRX, CCNH, HBEGF, KDM4D, MDM4, PNKP, RAD51AP1, RAD52, SCN3B, SMARCA5
Column: mmc3.xlsx-Table_S4_DNA_damage_gene_sets-Unnamed_111
Caption: Supplementary data 3

Genes (11): ADCY6, COPS2, COPS4, FAAP24, IRF3, PML, PRKAB2, RAD51C, RECQL, RRP8, SNAI2
Column: mmc3.xlsx-Table_S4_DNA_damage_gene_sets-Unnamed_112
Caption: Supplementary data 3

Genes (11): ARL6IP1, BOK, CNOT4, DKK1, ITGB4, MDC1, MLH3, NHEJ1, RFC4, SPRED1, TP53BP2
Column: mmc3.xlsx-Table_S4_DNA_damage_gene_sets-Unnamed_113
Caption: Supplementary data 3

Genes (10): CDKN2A, CTSD, DGUOK, MYBBP1A, NOC2L, POLR2I, SFPQ, TAF9, TRIB3, UPF1
Column: mmc3.xlsx-Table_S4_DNA_damage_gene_sets-Unnamed_114
Caption: Supplementary data 3

Genes (9): CNOT8, EPHA2, H4C4, INHBB, POLL, PTPN11, SNAI1, TENT4A, THOC1
Column: mmc3.xlsx-Table_S4_DNA_damage_gene_sets-Unnamed_115
Caption: Supplementary data 3

Genes (9): ATR, BAZ1B, COL18A1, CXCL12, EXO1, RBM38, RMI2, SMAD5, VAMP8
Column: mmc3.xlsx-Table_S4_DNA_damage_gene_sets-Unnamed_116
Caption: Supplementary data 3

Genes (9): DDX5, H4C3, MPG, MSH5, NSMCE4A, RCHY1, RFC2, TOP3A, VWA5A
Column: mmc3.xlsx-Table_S4_DNA_damage_gene_sets-Unnamed_117
Caption: Supplementary data 3

Genes (9): ABAT, ACTR5, BAZ1B, BRCC3, DUT, ERCC8, PCBP4, POU4F2, ZMAT4
Column: mmc3.xlsx-Table_S4_DNA_damage_gene_sets-Unnamed_118
Caption: Supplementary data 3

Genes (9): ASCC2, BRCA1, CTSD, EEF1E1, NUPR1, POLA1, RIF1, SFN, YY1
Column: mmc3.xlsx-Table_S4_DNA_damage_gene_sets-Unnamed_119
Caption: Supplementary data 3

Genes (9): AGO4, BCL2L2, H4C14, HIC1, ING2, PTPRE, RBBP8, SIRT1, ZSWIM7
Column: mmc3.xlsx-Table_S4_DNA_damage_gene_sets-Unnamed_120
Caption: Supplementary data 3

Genes (9): BCL2L12, DDX1, E2F1, HINT1, NSD2, POLA1, RALA, RPS27L, UBB
Column: mmc3.xlsx-Table_S4_DNA_damage_gene_sets-Unnamed_121
Caption: Supplementary data 3

Genes (9): ALOX15B, CDK5R1, CEP164, NEK4, PALB2, POU4F2, RMI1, SOX4, ZWINT
Column: mmc3.xlsx-Table_S4_DNA_damage_gene_sets-Unnamed_122
Caption: Supplementary data 3

Genes (9): BCAM, BCL6, BRIP1, FAAP24, KMT5A, PPP5C, TERF2IP, TRIAP1, VDR
Column: mmc3.xlsx-Table_S4_DNA_damage_gene_sets-Unnamed_123
Caption: Supplementary data 3

Genes (9): AURKA, BID, CD44, CD74, CNOT12, ELP1, ERCC1, TK2, XRCC6
Column: mmc3.xlsx-Table_S4_DNA_damage_gene_sets-Unnamed_124
Caption: Supplementary data 3

Genes (9): CSTF3, HDAC2, KDM1A, MCM8, MCM9, MRPS35, PMS2, PPP1R13B, WWP1
Column: mmc3.xlsx-Table_S4_DNA_damage_gene_sets-Unnamed_125
Caption: Supplementary data 3

Genes (9): GTF2H5, MMS22L, NUPR1, POLA1, RAD1, RFC1, RNF8, S100A2, USP10
Column: mmc3.xlsx-Table_S4_DNA_damage_gene_sets-Unnamed_126
Caption: Supplementary data 3

Genes (9): BCL2L1, CDC25C, DDX1, HPRT1, POLG2, RAD51, RAD51D, RRM2B, TCN2
Column: mmc3.xlsx-Table_S4_DNA_damage_gene_sets-Unnamed_127
Caption: Supplementary data 3

Genes (8): AURKA, BAK1, BOLA2, CDKN2AIP, DUSP5, H4C14, MIF, SNAI2
Column: mmc3.xlsx-Table_S4_DNA_damage_gene_sets-Unnamed_128
Caption: Supplementary data 3

Genes (8): BANP, CDKN1A, CHEK1, GPX4, NABP2, PIAS4, POLQ, POM121
Column: mmc3.xlsx-Table_S4_DNA_damage_gene_sets-Unnamed_129
Caption: Supplementary data 3

Genes (8): ABL1, APAF1, BRD4, KDM2A, MPC2, SSRP1, UBE2V1, ZNF365
Column: mmc3.xlsx-Table_S4_DNA_damage_gene_sets-Unnamed_130
Caption: Supplementary data 3

Genes (8): CDA, CREBBP, CSNK2A1, EPHA2, NEIL1, RAD50, RECQL4, RNF168
Column: mmc3.xlsx-Table_S4_DNA_damage_gene_sets-Unnamed_131
Caption: Supplementary data 3

Genes (8): ALYREF, BLM, CIDEB, JUN, PARPBP, REC8, TP53BP2, UBE2F
Column: mmc3.xlsx-Table_S4_DNA_damage_gene_sets-Unnamed_132
Caption: Supplementary data 3

Genes (8): CLSPN, MAPKAPK3, MRPL40, RFC3, TADA2B, TERF2, VCP, ZBTB32
Column: mmc3.xlsx-Table_S4_DNA_damage_gene_sets-Unnamed_133
Caption: Supplementary data 3

Genes (8): CUL4A, ERCC4, HDAC2, NPR2, PRKN, RAD9A, SLC7A11, SLX1B
Column: mmc3.xlsx-Table_S4_DNA_damage_gene_sets-Unnamed_134
Caption: Supplementary data 3

Genes (8): EXO5, MCL1, MRE11, NSMCE1, PRKAA2, REV3L, SERTAD3, TIGAR
Column: mmc3.xlsx-Table_S4_DNA_damage_gene_sets-Unnamed_135
Caption: Supplementary data 3

Genes (8): EDF1, EDN2, HMGB2, IRAK1, MCL1, RAD51D, TAOK1, TWIST1
Column: mmc3.xlsx-Table_S4_DNA_damage_gene_sets-Unnamed_136
Caption: Supplementary data 3

Genes (8): ABCC5, BARD1, GSDME, MTOR, NABP2, NLRC4, TAF2, TRIM32
Column: mmc3.xlsx-Table_S4_DNA_damage_gene_sets-Unnamed_137
Caption: Supplementary data 3

Genes (8): APEX2, CHEK1, CINP, H4C16, HIPK1, PMAIP1, TMED2, UPP1
Column: mmc3.xlsx-Table_S4_DNA_damage_gene_sets-Unnamed_138
Caption: Supplementary data 3

Genes (7): ABL1, CD81, H4C12, MEN1, NUDT1, RHNO1, STX3
Column: mmc3.xlsx-Table_S4_DNA_damage_gene_sets-Unnamed_139
Caption: Supplementary data 3

Genes (7): BARD1, CHCHD6, FEM1B, KIN, LIF, RAE1, SMYD2
Column: mmc3.xlsx-Table_S4_DNA_damage_gene_sets-Unnamed_140
Caption: Supplementary data 3

Genes (6): MBD3, PTTG1, RIF1, RPA3, RPL36, UMPS
Column: mmc3.xlsx-Table_S4_DNA_damage_gene_sets-Unnamed_141
Caption: Supplementary data 3

Genes (7): DMC1, E2F7, EIF1B, FAM162A, MSH4, RAD52, RBBP8
Column: mmc3.xlsx-Table_S4_DNA_damage_gene_sets-Unnamed_142
Caption: Supplementary data 3

Genes (7): AK3, CHAF1B, NSD2, RAD21L1, RBBP6, RNF19B, TAF9
Column: mmc3.xlsx-Table_S4_DNA_damage_gene_sets-Unnamed_143
Caption: Supplementary data 3

Genes (7): CDK5R1, H4C13, NUDT21, PLK2, PMAIP1, POLR2B, TP53RK
Column: mmc3.xlsx-Table_S4_DNA_damage_gene_sets-Unnamed_144
Caption: Supplementary data 3

Genes (7): ATF2, EHMT2, RAD51AP1, RBX1, RNF168, STEAP3, TP53BP1
Column: mmc3.xlsx-Table_S4_DNA_damage_gene_sets-Unnamed_145
Caption: Supplementary data 3

Genes (7): ATR, H4C12, NBN, PITPNC1, POLR2J, SLF2, SRSF6
Column: mmc3.xlsx-Table_S4_DNA_damage_gene_sets-Unnamed_146
Caption: Supplementary data 3

Genes (6): CDK5, CDK5RAP3, GMPR2, MORF4L1, POLR2C, SLC35D1
Column: mmc3.xlsx-Table_S4_DNA_damage_gene_sets-Unnamed_147
Caption: Supplementary data 3

Genes (6): COPS5, DCTN4, DNA2, DYRK2, TPRKB, UBE2T
Column: mmc3.xlsx-Table_S4_DNA_damage_gene_sets-Unnamed_148
Caption: Supplementary data 3

Genes (5): BDKRB2, COX17, REV1, RRP8, SFR1
Column: mmc3.xlsx-Table_S4_DNA_damage_gene_sets-Unnamed_149
Caption: Supplementary data 3

Genes (6): CMPK2, IL1A, MAPKAPK2, RNF8, SWI5, TAF1L
Column: mmc3.xlsx-Table_S4_DNA_damage_gene_sets-Unnamed_150
Caption: Supplementary data 3

Genes (6): CCNO, CHEK2, MAPK1, NEIL2, PMM1, SIRT1
Column: mmc3.xlsx-Table_S4_DNA_damage_gene_sets-Unnamed_151
Caption: Supplementary data 3

Genes (5): CRADD, HMGN1, MSX1, RAD54B, TPD52L1
Column: mmc3.xlsx-Table_S4_DNA_damage_gene_sets-Unnamed_152
Caption: Supplementary data 3

Genes (5): DDX5, IFI30, MTA1, PCNA, TONSL
Column: mmc3.xlsx-Table_S4_DNA_damage_gene_sets-Unnamed_153
Caption: Supplementary data 3

Genes (5): APLF, BRCA2, BRIP1, FMN2, GM2A
Column: mmc3.xlsx-Table_S4_DNA_damage_gene_sets-Unnamed_154
Caption: Supplementary data 3

Genes (5): FOXO1, H2AX, H4C15, RMI1, RPS12
Column: mmc3.xlsx-Table_S4_DNA_damage_gene_sets-Unnamed_155
Caption: Supplementary data 3

Genes (5): EPS8L2, HMGA2, MLH1, RRN3, WDR48
Column: mmc3.xlsx-Table_S4_DNA_damage_gene_sets-Unnamed_156
Caption: Supplementary data 3

Genes (5): AURKA, MDC1, PPP2R5C, TM4SF1, TREX2
Column: mmc3.xlsx-Table_S4_DNA_damage_gene_sets-Unnamed_157
Caption: Supplementary data 3

Genes (5): BLCAP, CSNK2B, KAT5, RAD51B, SETD2
Column: mmc3.xlsx-Table_S4_DNA_damage_gene_sets-Unnamed_158
Caption: Supplementary data 3

Genes (5): CIB1, CLOCK, H4C8, MKNK2, RFC5
Column: mmc3.xlsx-Table_S4_DNA_damage_gene_sets-Unnamed_159
Caption: Supplementary data 3

Genes (5): CD82, FOXN3, HELQ, NSMCE4A, TRIAP1
Column: mmc3.xlsx-Table_S4_DNA_damage_gene_sets-Unnamed_160
Caption: Supplementary data 3

Genes (5): RACK1, RPS6KA6, TFPT, TRIM24, UVRAG
Column: mmc3.xlsx-Table_S4_DNA_damage_gene_sets-Unnamed_161
Caption: Supplementary data 3

Genes (5): ATM, HERC2, PLA2R1, RAD51C, ST14
Column: mmc3.xlsx-Table_S4_DNA_damage_gene_sets-Unnamed_162
Caption: Supplementary data 3

Genes (5): BACH1, H2AX, PRKAB1, RAD51C, TCHH
Column: mmc3.xlsx-Table_S4_DNA_damage_gene_sets-Unnamed_163
Caption: Supplementary data 3

Paper: PMC8320614 (part 2 of 2)
